Gene lists read by software from the paper's tables and supplementary files (Rummagene). Names were converted to human gene symbols, whatever the organism studied; row order is not kept.

Genes (56): RNF138, PRELID2, IQGAP1, MAN1A2, ZNF148, XPO1, PDXK, RNF13, HNRNPM, PLOD2, TMTC2, IGF1R, BARD1, ESYT2, SPECC1, CTCF, SFMBT2, FAM120A, MED13L, SLC4A7, ASXL1, ATXN7, BNIP3L, MAP4K3, MTCL1, PHC3, RAB2A, RANBP17, ACTR3, RREB1, ZNF292, KATNAL2, CDYL, SLTM, HTT, FNDC3B, RAB21, CNOT2, FIP1L1, EXOC6B, CEP192, PRKAR1B, HPRT1, MGA, FUT8, ZNF91, RAB6A, RAPGEF5, NCOA3, RTN4, SMARCA5, KMT2E, SLC25A24, TMEM245, AAGAB, TLCD4
Column: supplementary_table_3_hypoxia_regulated_circrnas_mjz094.xlsx-Sheet1-Unnamed_3
Caption: circRNAs like circHNRNPM and circRAPGEF5 showed a >2-fold increase in back-splicing in MCF-7 cells (**Supplementary Table S3**)  Click here for additional data file

Paper: PMC6884703
